Paper: PMC8555224
Source: Rummagene, which extracts columns of genes from supplementary tables. Genes are given as human symbols even where the study used another organism, and not in the table's order.

Column: 12935_2021_Article_2270.nxml--Gene_name
Caption: 95 °C × 30 s, 60 °C × 30 s, and 72 °C × **1**  The used PCR primers in this studyU6miR-509-3pGAPDHCyclin A1Cyclin B1PCNABcl-2BaxYAP1ASAP1-IT1SOX2CD44CD133
Genes (7): BCL2, CD44, GAPDH, PCNA, PROM1, SOX2, YAP1
